Gene lists read by software from the paper's tables and supplementary files (Rummagene). Names were converted to human gene symbols, whatever the organism studied; row order is not kept.

Genes (29): DUSP3 GNAQ CD5 PACS1 NSFL1C BLVRB NFATC2 BCL10 ATP6AP1 PTPN7 AP2M1 ITGAX NECAP2 DENND4A HMOX1 ITIH1 SOD1 ETHE1 EPHX1 PIK3R1 VPS35L ARHGAP45 PDCD4 TBL1XR1 HGH1 CHID1 RAP2B RALB HM13
Column: EJH-114-173-s005.xlsx-Table_S5-Table_S4_30_identified_significantly_differentially_expressed_proteins_between_s-cHL_and_n-cHL_samples_in_skeletal_cluster_from_Analysis_A-1

Genes (26): DARS2 GFUS EIF2B4 UBE2Z SYNE2 GNAQ MX1 SCPEP1 DGKA SRP14 POLR1C RIGI ISG20 PRPS2 SEC13 SORD ORM1 EIF4E ATP6V0D1 PPP6R2 HLA-DPA1 RPL31 NUCKS1 HLA-DRB1 TMBIM1 PIK3AP1
Column: EJH-114-173-s009.xlsx-Table_S6-Table_S5_28_identified_significantly_differentially_expressed_proteins_between_s-cHL_and_n-cHL_samples_in_the_nodal_cluster_from_Analysis_A-2

Genes (2262): ALDH1A1 RPL27A CS FBXO22 CD82 SMU1 TXNDC5 PSME3 EXOSC2 LSM14A PMM2 CTTN MBOAT7 LRRC25 ATG3 PGLS IMMT IDO1 PDLIM2 TAPBP METAP2 TES RABGAP1L GNAQ ALDH16A1 PPP2R1A HSPA9 EPB41L2 THOP1 SNRNP200 BANF1 STK17B GSTK1 HLA-DRB1 SRSF5 FNTA ANXA3 SSBP1 FH WDR1 DCTN1 BSG NUBP2 SCAMP2 SYK FGD2 GLUL SNX5 DHX9 CAPRIN1 COASY VPS35 SF3B2 CTNNBL1 HNRNPUL1 COTL1 EIF3D SLC25A12 GNPDA1 TFCP2 FBN1 CLPP RAB5C TIMM13 PARK7 CCT3 NUDT21 SERPINB9 STK4 PSMD13 USP47 RAB32 DDB1 TPMT UBA2 PLAA PPP6R2 SUPT5H LMNB1 EPHX1 HNRNPH1 CCT6A PDXDC1 H4C1 DOCK2 SMARCE1 ALDH7A1 BPNT1 GCLC PTPRCAP TMED7 CASP3 CFH MTHFS TUBB6 VPS36 SERPINB8 TMEM165 MMS19 DYNC1LI1 DNAJB1 EIF3L PSMD4 ENO2 CYC1 ADPRH DDX17 ADPGK NSFL1C SART1 VAMP7 DLD CTSB CHMP2A ATP6V0D1 PFDN5 CD163 LPCAT3 SARNP PCBP1 IER3IP1 STOM TMX4 PPIA SCYL1 HNRNPD QDPR PKN1 GART ARAP1 CD81 PARVG TXNL1 MAPK1 RPS5 DHRS7 CPT1A SH3GLB1 ECHDC1 GIMAP4 TBC1D10C RPS23 F13A1 ARHGAP45 TSN GLS MAN2B1 NHERF1 PARP10 ALDH5A1 MYO5A STX7 M6PR UGDH PTGDS SNX8 RPSA EIF4A3 CD44 RNASEH2A NNMT MRPS34 NAA50 EPRS1 BCAP31 MYO1C GLB1 RPS11 SNRPE ANXA1 AHSA1 UBE2L6 GUSB PAXX GUK1 ATP5F1B SUN2 IGF2R VAMP2 PPP1R12A TBCA RCC1 LUC7L3 RPL14 RPL22 MYG1 YWHAH NDUFS8 HSP90B1 KCNAB2 MRPS27 PTBP3 EMILIN1 LEMD2 IDH3A G6PD GALM ARRB1 AHCY TBL1XR1 CLIC4 ABI3 COPS6 THOC2 CBL RPS18 STK26 AGTRAP EIF3M EPN1 FKBP4 GSDMD SERPINB1 PTK2B FKBP2 AKR1B1 CSDE1 ARPC5 ARHGAP30 NSF ERLIN2 STX4 HM13 PACSIN2 PYCARD NPC2 PGAM1 CTSS PA2G4 NDUFA2 PURA TRA2A RWDD1 PARVA ALYREF SMARCA2 PSMB1 MICAL1 EML2 PITPNB APOBR RPL30 CARM1 SON TSFM RCSD1 U2AF2 LARP1 RTCA NDRG1 FABP5 LY75 ERO1A HSPH1 CUL3 RARS1 ARPC1B BZW1 TYMP HK3 WDR82 ABCF3 GPS1 PLA2G4A SCFD1 HNRNPUL2 RPL7 EIF6 ARPC2 DEK ELAVL1 HADH AP2A2 EPB41 MTPN NPLOC4 MSI2 PDE12 IFI35 FGA PPP1R7 NIT2 TPP2 CMPK1 RALB ATP5F1C EIF5B CORO1A PREP CXCL13 EIF2S2 EHD4 CDIPT PGP RPS28 FKBP8 SSR1 HSD17B11 CNPY2 ITGB2 TUBB ARFGEF2 WDR44 SREK1 ADRM1 NUTF2 GDI1 ETFA HNRNPA3 RPL5 PTPN7 NXF1 PSME2 FAF1 RPLP2 EXOSC4 ACAT1 ALDH9A1 RPS2 NPM1 MX1 CREB1 LRRFIP1 OGT USP8 AGPS CFB CD5 H6PD PPIL1 PREX1 MYOF HNRNPA0 SCRN2 IKBKB ANXA11 LGALS3 STAT3 SH3BGRL3 MT-CYB MT-CO2 PRAF2 PDIA6 GLG1 EIF3A NASP LMAN1 TRADD RUSF1 AMBP ARPC3 AP2S1 BZW2 ANKRD44 ACTR1A ATP6V0A1 SOD2 SRP72 TPD52 VARS1 WNK1 P4HA1 PLEKHF1 H1-5 UBE2L3 L3HYPDH PPP2R5A GNAI2 DPT NDUFS5 DPP3 COPB2 EIPR1 STT3B SF3B3 LAMP1 GRHPR STAB1 CALU USP10 SQOR PAAF1 PPP3CA SLC25A1 ANPEP SKIC8 HSPBP1 APRT TGFBI PRP4K CAPZA1 APOC3 PTPN11 GTF2A1 NUCLEOLIN TOLLIP RAB21 SRRM2 RPL15 PTPN23 CCNY ARHGEF1 CRYL1 ATP6V1B2 HDGF NCSTN ATP1B3 LGALS1 LCP2 RAB14 CD38 FAH PRPSAP2 GLOD4 UBE2N TCP1 RASAL3 FMNL1 MYH9 EIF3J GMFB ARCN1 SERPINF1 USP39 DYNC1H1 RPL18A VTN EIF2B4 BLMH FLII SAFB HNRNPL TNC FIP1L1 PDXK MYL9 FARSA RNH1 MTHFD1 CACYBP EHBP1L1 GIMAP5 TMPO MRPL49 DOK2 RPL9 TRMT112 GSN SNRNP40 OSBP ADD1 COXFA4 RPL36 CHMP4B POLR2B KYAT3 SRI RAC2 RCC2 KHSRP GAPVD1 USP7 RPS25 CCDC47 MPO VPS26B MAP2K3 PRG2 RPL4 MCCC2 ARL6IP5 TAOK3 SF3B1 RAVER1 ORM1 LACTB UFL1 CCT5 GRPEL1 EEF2 HIBCH ATP5ME BRK1 ITGAL IL16 NDUFB3 NCK1 RTRAF STXBP2 SMARCA5 YWHAE ATP6V1G1 DDOST KDSR DRG1 NAP1L4 ZC3HAV1 BAG6 PSMA7 KIF2A RCN1 VPS16 TUBG1 SLC3A2 FAHD1 CDC37 PPME1 TUBA1C NCBP1 UBR4 AP1G1 MRPL12 MYCBP SSR4 PSMB10 LSP1 DERA DARS1 STK24 ESYT1 S100A7 PRRC1 MTOR SOD3 TBK1 ACAA2 VPS26A CLIC2 LMNB2 DERL1 UFM1 VAC14 RHOG LDHB INPP5D SDHA IDH2 PTPN1 DSTN GLIPR2 VAPA PRKCSH PGM1 COPS7A PHB2 WDR81 NSUN2 GAR1 PSPC1 EVL ACTR2 SKAP1 CCT4 ERP29 POLR2A PSMA5 PSMG1 PLIN3 SRSF6 XRN2 EIF4G2 RPL6 PTPRC DRG2 PLGRKT AP3M1 NCLN GCA TARDBP COL14A1 ALOX5 NFKB2 RPS17 FARSB RPL8 AGA CLU ASAH1 COMMD9 CSE1L VAPB APOB RBM3 TTR ENG RNASE3 RHOT2 AP3D1 SH3GLB2 VPS29 IPO9 DNM2 AGT DSP GBP4 RPN1 VWA5A NCKAP1L GAK EIF4E TBC1D15 CCT7 STXBP3 ATP6V1H CCAR2 HACD3 ELOC NUDT5 SUCLG1 CD72 SNX9 H1-10 SELENOF SEC11C UBAC1 RAB3GAP2 NDUFB9 PUF60 TIPE2 COPS5 PRPS1 LSM8 ALDH18A1 DOCK10 RPA2 FBP1 HEBP1 LMNA SRSF11 UCHL5 TIMM50 PLCB2 MPP1 RPS4X COL18A1 PIK3R1 CNPY3 RAD23B DDX23 SRP14 UMPS RPE ILF2 ME2 PPP6C C4BPA PTGES3 TRIM25 AFG3L2 LRRC47 PRKCD HNMT RACK1 NSDHL ACTN4 FERMT3 PLOD3 PACS1 PRKACA LAS1L LRRFIP2 SRP68 RTN1 DNASE2 ARF4 ARHGDIA SMC1A KPNB1 LAMTOR4 SOD1 PEPD GPD2 NFKB1 ABCE1 F8A1 PPIB SMARCA4 MTREX CAND1 TNPO3 GNA13 NAE1 MECP2 SPTBN1 GBF1 NMT1 DTX3L RBBP4 GGT5 RPS15A GSTM3 RPS16 RSU1 CIAO2A APOA4 NAP1L1 CKAP4 EIF2S1 PSMB3 SNRPA1 EXOSC3 AIFM1 SEH1L NCEH1 RBM17 LGMN SELENBP1 AIP ARMC8 SETD3 PSMB4 IFI16 GTF2F1 HCK ZPR1 VPS51 PPP1R18 DES WASHC3 DLAT WAS LZIC NUP62 RPN2 KRAS SGPL1 ETF1 COMMD4 INPP4A FLOT1 GMPPB DDX3X KYNU MCM4 TBXAS1 TWF2 MNDA PRPF8 EXOC4 DNAJC13 CPPED1 FKBP5 PLRG1 TBC1D2B VAV1 LRRC59 DNAJA2 TOMM40 AP2M1 CANX HDLBP MRPL4 DR1 ASMTL ARHGEF6 COPG2 SLC25A3 LAMTOR1 ARHGEF2 RPS12 SFPQ MANF SEC22B RPS7 EFTUD2 CDC42 HSD17B12 MMUT PPP6R1 PHGDH ATP6V1E1 PSME1 ACIN1 EMC3 AKR1A1 PRKDC MARCKS CTSD FNBP1 PRKAR1A CYFIP2 TCIRG1 PIP4K2A CHERP STK10 HBB NME3 OLA1 RPL7A NOP58 CYB5A PTGES2 VWF FLNB RABL6 ROCK1 ADPRS UBE3A GEMIN5 LYZ GORASP2 HSPG2 SMC3 HLA-DPA1 GYG1 FBLN2 MCM6 TPI1 ATP6V1C1 TRAP1 PELP1 FKBP3 RAB22A RALA CDS2 SHTN1 ATP2A3 ATP6V1F XPOT RDH11 OVCA2 CSNK2A2 NUB1 ERP44 HSPE1 PARP9 CCT2 VPS35L CRYZ PARP1 AKAP12 EFHD2 CTSC PDHA1 VCL PRDX4 IMPDH1 PPM1F VTI1B DCTPP1 PSMF1 RNASE2 HCLS1 RIGI RPS3A UBAP2L PARP14 MRPS14 NEK7 HNRNPU DPYSL3 CNRIP1 THY1 CAPG HNRNPA2B1 MRPL11 HLA-B CHCHD3 RPS14 PECAM1 VPS33B PSMA4 SSB ARFGAP1 OAS2 DLST COMT SNX2 GOT1 HSD17B10 NDUFS7 MDH2 ABHD10 PICALM LUC7L2 UBE2I IDH1 PNPO RCN2 SRSF7 SURF4 SYNGR2 DNPEP TMEM43 SRM DUT ATP1A1 NUP210 IARS1 RIC8A TTC1 NDUFS2 RAB10 GRIPAP1 EXOSC7 CNDP2 IRF5 PPAT DYNC1I2 SERPING1 EIF4H SDF2L1 HNRNPAB CLIP1 HERC4 ACOT7 DPYD CALML5 LDHA ATP6V1A MTDH BIN2 AIMP1 BCL2L13 PPIL3 NAA15 RAP1A ARPC1A TFRC TLN1 CDC5L SKIC2 IRF2BP2 DCPS RNPEP LAP3 GNAS TXNDC12 ITPR1 JUP SEC23A LIMS1 PSMD11 HUWE1 AK2 ZW10 PDCD6 MCM3 TSC22D4 VPS13C EIF4A2 OGFR EIF3H ARHGAP18 NDUFA5 VDAC3 AP1B1 EIF3G ACTB CNOT9 ACE EIF4A1 PTPN6 WDR77 RPL13 IDE PRKAR2A ARHGAP1 PRCP WARS1 LAMTOR5 NNT MVP DYSF CAPNS1 DCN UFD1 SF3A3 FAM114A2 CTBP1 KPNA4 DECR1 SACM1L G3BP2 HNRNPF CASP1 TCL1A PSMA2 AGO2 EIF3E HDAC1 TNPO1 NUBP1 PLCG2 EEF1G PARP4 RTCB COMMD3 DHX15 CBR1 CHMP4A CNP RUVBL1 OAS3 CAT DCPH1 ANP32E CYB5B DOCK11 FMR1 NDUFA9 APOL3 LPXN PIK3R4 SF3B6 NIT1 PSMD5 LONP1 STOML2 RAB1A SRPRB TMED4 SBDS TIGAR RANGAP1 LCP1 TCEA1 RRAS RBP1 BLOC1S3 OGDH NAA10 PRMT1 MOGS CLPTM1 TMX3 GSTM4 USP11 API5 POLDIP3 PPA1 XPO7 ATG4B HECTD3 UBE2G1 ACTR3 RPL3 STRN TRIP12 MAPK3 NONO HP GBP1 PRKD2 BCL10 TMEM33 ALDH3A2 PNP RPL24 NACA TMOD3 C1QBP GSTM2 NAGA ADAM10 IDH3B ATP13A1 AP3B1 UBE2J1 GRB2 UBXN1 ISG15 VIM DNPH1 LIME1 NAXE HSPD1 EML4 MYO18A DDX42 TBC1D5 VDAC2 GBP2 MRE11 MMP9 FAM107B AP1G2 PAK2 SH3GL1 GMPPA RETREG3 BIN1 PSMD2 IFT25 DPP9 FN3KRP DPYSL2 MAN2A1 MYO1F RRBP1 ACTR1B ARL8A TRIM28 VDAC1 CTSA USP14 CD2AP GANAB PRDX2 SERPINB6 MYO9B HSP90AB1 HMGB2 HARS1 DIAPH1 IQGAP2 HTT NAPG LYPLA1 ATP5F1A DAB2 SNU13 PKM SUB1 YWHAZ STMN1 STIM1 COPB1 HLA-A TWF1 EIF3F RBMX BST1 RBM8A LRP1 TSNAX BDH2 CKB MTX1 CZIB TARS1 NPEPPS CYTH1 SMARCC2 RBM39 MGST3 CD3E COPG1 ALDOA TMED5 CNBP ASCC3 SIPA1 MBP MRC1 DFFA VPS4B FLOT2 WDR37 VPS18 PEF1 RAB5A OXSR1 ADSL CP MTMR14 A1BG HNRNPM PLEKHO2 ENOPH1 STAT6 ADAR COPS2 PSMA1 ITGB1 MAVS ATP6V1D SYNE2 ORM2 PRDX1 STX11 PSMD6 ACTBL2 ACADS TMBIM1 AMPD2 COX5B TSG101 HGH1 NDUFV2 PRPF19 CCDC124 EIF2B5 IRF3 SEC23IP SEPHS1 SET WIPF1 BRCC3 PITHD1 CARS1 LGALS9 UQCRC1 BCAT1 MYO1E RPLP1 CELF2 CPSF6 LYN GNB1 CXorf38 HLA-DMA ACSL4 LUM PPP1CC BOLA2 PPM1B CALR PAFAH1B2 C9 F2 ALOX15 TOP2B CSNK1A1 ARMC10 RPAP3 CCDC6 PRDX5 DDX39A GOLT1B MTCH2 PTRH2 PEBP1 GNG2 FLNC COL6A3 PFDN4 TNFAIP8 PHYKPL GPX4 ACLY VCAN GSTP1 CFL1 KIF5B COX5A GMIP RABGGTA HMGB1 SAMHD1 CLINT1 EWSR1 RO60 NAPRT ITIH1 CSK INF2 RDX BUD31 RPL23A KGD4 SDHB VPS11 GC PRELP TALDO1 APOE RPL12 PCBD1 MYO1G PFKP AHNAK PGM2 SKP1 GPX1 NCF2 AGL C1QC ICAM3 EXOSC6 CPT2 PRDX3 PPP1R21 CCDC22 PPP2R5D TSLIG3A POLR1C USP5 DNAJC7 UQCRC2 ERH ACTL6A PPP2R2A RALY TXN BUB3 COPZ1 ARHGAP25 SERPINA3 PLEKHA2 OSGEP CAST TAB1 HMOX1 COPS8 ARHGEF18 PFAS TPM4 PIN1 GBP5 MYH14 IMPA1 LYPLA2 RAB8A BLVRA SUCLG2 LYSMD2 TUBA4A TOMM22 ABRACL AHSG EMC2 TMSB4X PLEK HLA-F UBA3 SYCP1 TCERG1 PPT1 ATP6AP1 NIBAN2 CAPN2 LIMA1 SEC24C LETM1 ACAD9 U2SURP MAP2K2 TOMM70 PSMB8 MS4A1 HNRNPH2 TFG NEK9 BTF3 HIF1AN PGD JPT1 EIF3I EPB41L3 CYRIB TRAPPC1 SAE1 RANBP1 EEF1D COPE PPIH CLC DARS2 XPO1 MTA2 RAB27A HAT1 UBQLN2 FOLR2 STAT1 PDLIM5 RPS21 PANK4 NUP43 ACAP1 GBE1 COMMD2 CDK5RAP3 RPS6KA3 FKBP11 EEA1 RHOA HSD17B4 EHD2 STAU1 TEP1 PLCG1 VPS39 PPP1R9B ZC3H18 DSG1 OPTN C11orf68 AP2A1 VCP SRSF1 CSTA MYADM MCM7 RAP1GDS1 STAT2 EVI2B UBE2V2 WDR91 RNPS1 HLA-DQB1 QNG1 COPS3 CISD2 RUVBL2 NDUFS1 COPA PDLIM1 RPL18 FGB EML3 TPM3 RBM25 SLFN5 PAICS SHMT2 TF SIGLEC7 MAP2K1 HPRT1 ITIH4 FEN1 CCAR1 PCNA SEC61G MPDU1 GOT2 GMPS TMED9 HEXB EZR FTL IQGAP1 NCF4 PTBP1 PRPF6 CUTA ARL8B PLS3 WASHC2C EIF3B SCAMP3 LASP1 HP1BP3 QTRT1 NDUFB7 SLC12A9 CNN2 PHB1 PUDP ARHGAP4 TRIM21 ACTG1 CHID1 ARRB2 SYNJ2BP USP15 CRKL SEC23B TMED10 ATP2B4 SLC25A11 TMT1A DCK SRSF2 DCXR FAF2 PNPLA6 HOOK3 OCIAD1 NDUFV1 STT3A UCHL3 PRKRA MSN ANXA5 KLC1 ITGAM ADH5 TOR1A ARHGDIB AMDHD2 EDC4 CPNE3 RPA1 ACAP2 ILK MCM2 SAR1A LRRC40 DUSP23 BLVRB AHCYL1 PSMD9 DDX1 SEC31A CSTB RCN3 OGN PDAP1 PSMC4 ARFIP1 ARAF SERBP1 PFDN2 IKBKG HADHA SAP30BP DDX6 RECQL COX6B1 PSMC6 PRPSAP1 CLTA CAMK2D ZAP70 RPRD1B FUBP1 YKT6 SAMM50 YARS1 XRCC5 HSD17B8 MCM5 UBA7 PFDN6 ARL1 CCT8 ACOT9 HSPB1 CHD4 SPAG9 PTPRE RER1 RAD50 ARL3 COX7A2 SEPTIN11 NDUFB8 ATIC APMAP ZNF207 NAA25 PABPC1 NUCKS1 TAP2 TOM1 CDV3 COA6 AK3 METAP1 BGN HSP90AA1 RAB7A DDX60 GAPDH NEDD8 ACP1 GHDC LAMTOR3 NDUFB10 MZB1 DDX46 SERPINA1 FLNA OSTF1 STAT5A NRBP1 SEPTIN6 PPM1A PPP1R8 CIAO2B RAD21 CNOT1 NUCB1 CAB39 ATOX1 NIBAN1 LTA4H SF1 RPS3 SHOC2 GDI2 DDAH2 PLOD1 RAB3D PDHB C1QB NAPA NPL PSMD1 LRBA IPO5 DDX5 CD8A ETHE1 BLOC1S2 CST3 RPA3 EPX AP1S2 HS1BP3 ACP5 AIF1 CORO1C HSPA4 AAK1 YWHAG XPNPEP1 ECI1 RPL11 UGGT1 ARPP19 GIT2 GTF2I ABCF1 AARS1 RAB18 CDKN2AIP SH2D1A ABCF2 PPM1G PLEC MYLK NANS CPNE1 CHP1 CYB5R1 CD74 CIRBP UBE2K ECHS1 SNW1 ESD PITPNA RNASEH2C GAA PDIA4 PFKL LSM3 NIPSNAP1 PPP5C CAPZB AP3S1 DRAP1 TXNRD1 RPL38 RUFY1 SEC63 SHPK USO1 ACADM LARS1 STX8 KIF13B PCMT1 RPS6 ANP32A ANKFY1 POLR2C MAPK14 FKBP15 MCTS1 CASP8 THRAP3 ACAT2 ABHD14B ALDH6A1 MCCC1 ALOX15B RBM12 EHD1 PAFAH1B1 SRSF3 PI4K2A PRTN3 UQCRB GLO1 SERPINB3 FXR1 SIT1 IPO7 ENTPD1 DDX39B ANP32B ARF5 GATD1 GFUS TKT PRPS2 NAGK TSLIG3B ALDOC BORCS6 TXNDC17 LNPEP SORD BAG2 GYS1 UBLCP1 PALM2AKAP2 HYPK MIEN1 A2M RENBP SPTAN1 EIF4G1 RNF213 DCAF7 SEC11A CYFIP1 PMVK MAT2B SFXN3 HYOU1 PPP3CB PPA2 EPS15L1 NPR1 ISOC1 GET3 HINT1 DENR PSMC2 NUDCD2 PYGB H1-2 MAT2A GSTO1 SLTM SERPINH1 SEC24A LMAN2 STING1 CTSG DAP3 KHDRBS1 SSRP1 SWAP70 RAB2A ASL TRAPPC4 GCDH PRPF4 S100A4 XRCC6 LSM1 ANKHD1 S100A8 PDIA3 BACC1 PLD3 CTSH CA1 NAAA APBB1IP CPSF1 S100A11 PPP1CA THUMPD1 CLTB OTUD6B TP53RK HADHB MDH1 SYNE1 NFATC2 SND1 ASAP1 NARS1 ANXA4 STX12 TMX1 NIPSNAP2 GLRX5 ABI1 DNAJB11 RPL32 GIMAP8 GSR SNX1 RRM2 CLTC SLC1A5 JAK3 PLSCR1 RPS19 SAP18 GPN1 CA2 ARFGAP2 EIF2A SP100 APOA1 RAB5B GET4 FAM3C APEH GNB2 HLA-DQA1 AP1M1 HLA-DRA ARHGAP9 CCS TPP1 DENND4A SNX12 RPL21 PLBD2 TAGLN AGFG1 NDUFS3 PYGL NT5C FBXO7 DCTN2 SNRPD3 PLPBP INPP1 ALDH2 GRK2 CHORDC1 SRRT PGRMC1 CROCC HRG NECAP2 SMARCD2 PSMB2 PIK3CD DAD1 GFPT1 GLRX3 NUDT16 GALK1 HDHD2 NAMPT UBA1 SF3A1 HSPA5 APOD PSMD12 SRP9 SLC25A13 OPA1 PABPC4 CD3D NR2C2AP TBC1D9B GIMAP1 PTDSS1 RNASET2 NDUFA13 RPL27 TRA2B SFXN1 GRAP2 ASPSCR1 RPIA TNS3 ACBD3 SRP54 ARHGAP17 KCTD12 ATP5PO MTAP ANXA7 CAPN1 EXOC2 NUP50 TPM2 SPCS2 SH3BP1 SRSF9 FUBP3 GMFG EPS15 PDCD6IP HTATSF1 PSMA3 GNAI3 TINAGL1 CSTF2 BCAS2 IMPDH2 RBM14 NUDT3 HEBP2 FAM120A CLNS1A FDPS HDHD5 PRPF40A NADK COL6A2 CTPS1 ATP5PD ISOC2 HLA-C SLC4A1 MAPRE1 MLEC PREB ISG20 PPID TBCB ARF6 RPL17 ZC3H15 NUDC DPP7 SNAP23 RAP2B AIMP2 SNAPIN IDH3G AARSD1 DOK3 CRK AKAP13 ALAD HSPA2 MVD HPX SPR SNRPD1 PPP1CB PRKACB ELMO2 STK39 FYB1 DPM1 PIK3AP1 BKGD PRPF31 TRNT1 WASHC5 PPP6R3 SNX17 TAX1BP3 CKAP5 FUS NDUFA11 APPL1 ACSL1 MBD2 TRAM1 ANXA6 IL18 SRC SEC13 PAPOLA CD7 UNC13D DNAJA1 SEPTIN7 ANKRD13A FGG ATL3 RPL23 AGAP2 RGS10 ZYX RGS19 KTN1 HLA-DMB MIF BAX CYRIA GIMAP7 SUMF1 EIF2AK2 SLC25A24 KARS1 CBX3 RAN MYL6 IGBP1 TGM2 UBQLN1 DUSP3 RELA TUBB4A NUP107 PTMA ACO2 CYCS PGRMC2 AKR7A2 CD247 GTF2F2 AMPD3 RAB9A AGK MAP4K1 CD14 DGKA IPO4 RPS20 FASN DCUN1D1 FSCN1 SUMF2 HMOX2 HLA-E DBNL TPT1 CSNK2B BCAT2 DBN1 SUPT16H LAMTOR2 ATXN10 LRCH4 DCTN4 PRMT5 BTK NBEAL2 SEPTIN8 PGK1 LGALS3BP PSAP PSMC3 IARS2 TKFC COL6A1 LRPPRC LANCL1 SCPEP1 RASSF2 COPS4 LCK ARHGEF7 GPI VAT1 PSMD3 TAP1 NUP54 CDC42SE2 SRGN ADD3 BID PABPN1 RANBP2 CISD1 GLRX ENPP4 DBI STRAP PCBP2 QKI PSMD8 CORO1B PCK2 LDAH RPS9 CTSZ ADSS2 ACP2 BTF3L4 UBE2M PAFAH1B3 PSMD14 PSMA6 YWHAQ RPS24 EEFSEC SIRT2 DDRGK1 ATP2A2 TUFM SNRPD2 NIF3L1 RP2 TRAPPC3 PSMC1 SNRPA VASP UPF1 PSMD7 ACO1 OTUB1 MACROH2A1 G3BP1 CYBC1 NADSYN1 MGAT1 FTH1 ECPAS RPS8 HSPA14 ACADVL USP9X TNFAIP2 MAP1S ARSA ENO1 GPSM3 SNX3 CAVIN1 C3 RPL31 POLR2E LSM2 PTPA AOC3 ATP5PB TFAM PBDC1 PFKM TRIM22 RPL10A YWHAB CUL2 CUL5 SCARB2 AP2B1 PSMD10 ETFB MAOB ITGAX DOCK8 NMI YBX3 PPP1R11 CALD1 NUP93 HBD KPNA2 IVD PNN PRKCB CNPY4 PRDX6 NDUFA10 IL4I1 PBXIP1 EIF2B1 PYM1 ECH1 CSRP1 EDF1 SYNCRIP PFN1 PAIP1 SEPTIN1 PEA15 NIPSNAP3A PRKAA1 MRPS23 ITPA TRAF3IP3 ARPC5L GCN1 ARIH1 CBR3 ADA PSMC5 CCDC88B DDI2 UBE2Z GNS KPNA3 MAP4 RAP1B CYP1B1 SASH3 EIF3K USP24 THEMIS2 FUCA1 FKBP1A ICAM1 OSBPL8 HBA1 COLGALT1 SLC25A5 EIF2B2 SUCLA2 APEX1 EIF5 SUGT1 TPD52L2 NT5DC1 ITIH2 CUL1 CAD PDCD5 CAPZA2 LSS LPCAT1 C4B PPP4C SNRNP70 AZGP1 STAT5B RMDN3 ELMO1 VWA1 DNAJC3 ACAA1 LAMP2 DEF6 COX4I1 APOBEC3G TUBB8 TIMM44 RFC4 SMAP2 SEPTIN9 FN1 SART3 DNAJC9 NDUFB4 EEF1E1 SRPRA PLBD1 SH3BGRL CDK6 LHPP GSS UBA6 RANBP3 PSMB9 PPCS PDCD10 HK1 SLC25A6 MX2 DAZAP1 S100A9 ATG7 DYNC1LI2 SNX6 RPS13 WDFY4 CTNND1 EEF1B2 HNRNPH3 CYB5R3 CTNNA1 GRWD1 WDFY1 CPVL ERAP1 ALOX5AP LTF TAGLN2 PDCD4 MATR3 RFTN1 TMEM109 ATP5PF CLIC1 TPR MRPL39 SPG21 PDS5A HIBADH HEXA HSD11B1 WASF2 MPST WDR11 CYBB AP1S1 HSPA8 TSTD1 TTLL12 OXCT1 P4HB
Column: EJH-114-173-s011.xlsx-Table_S9-Unnamed_2

Genes (223): EEA1 S100A9 GBP1 PLOD3 WARS1 ARHGAP45 GNAQ FLNB INPP1 CPVL PDLIM1 ANKFY1 PDIA6 DIAPH1 MPDU1 ACTL6A SART3 RAP2B BLVRB CP ALAD ACE SOD2 RDX LRCH4 MRC1 EPHX1 ASCC3 NDUFA11 ARHGEF1 GFUS RFTN1 NUCB1 SIPA1 CYB5A GNPDA1 CD82 SH3GLB2 GCA AP1G2 PLSCR1 SPAG9 HLA-DRB1 LAP3 LRBA PRPSAP2 QKI ACP2 MGST3 GTF2I TES FOLR2 ATP2A3 NDUFA13 PYGL MPP1 RENBP SPTAN1 ACAP1 MYO9B TAP1 STAB1 AGTRAP DYSF DARS2 ARHGAP17 RASAL3 HLA-DPA1 SERPINA3 SORD CROCC ADD1 AGL TCL1A DDX6 MNDA HDHD2 NAMPT ARHGAP9 USP11 EXOSC3 PTPRCAP SEC13 SEPTIN1 CORO1A NPL SEPTIN6 PDXK PALM2AKAP2 STK17B NFATC2 FNBP1 CD72 CAD IL4I1 CD5 PTPN7 SPTBN1 KCTD12 YWHAG LY75 ICAM1 ETHE1 NECAP2 PPIL3 TCIRG1 C1QB KYAT3 DUSP3 MPO LRP1 SEC24A RALB HEXB PLEKHA2 ERO1A MS4A1 ISG20 ITGAX PICALM PGD LNPEP ITGAM BIN1 NUP93 PLCG1 CLIC2 CD163 TBC1D10C RPLP1 P4HB PPP6R2 CTSD JAK3 PSMD5 ENPP4 SRC S100A8 CTSB SERPINA1 TUBA4A BTK SPR LANCL1 SREK1 ATP6V1C1 PDCD4 ORM1 ALDH18A1 TWF1 EPB41 HMOX1 PLEK PLCG2 BCL10 CRYZ CD3D ACSL1 CNN2 HNMT HCK ERLIN2 STOM ORM2 ATP6V1H AKR1B1 AIF1 CD14 TGM2 HM13 TBXAS1 SERPING1 MCM5 PPP3CA WDFY4 FKBP5 INPP5D DEF6 U2SURP C1QC NCF2 ATP6V0D1 TPMT NCF4 SDF2L1 ASPSCR1 IL16 CALR ZAP70 ALDH5A1 NANS GMIP PDIA4 CHERP LSP1 DOCK8 PPP3CB CTSC PFAS ITPR1 LMAN2 GNG2 AIP RPIA RCN1 FTH1 GIT2 GNS COLGALT1 ELMO1 SCARB2 NPC2 NT5C ABRACL GOT1 HP HK3 PNN DGKA F13A1 IDH1 EIF4E ICAM3
Column: EJH-114-173-s014.xlsx-Table_S10-Unnamed_2

Paper: PMC11613579 (part 2 of 2)
